Paper: PMC11296435
Source: Rummagene, which extracts columns of genes from supplementary tables. Genes are given as human symbols even where the study used another organism, and not in the table's order.

Column: medi-103-e39104-s001.xlsx-Supplemental_Data_Set2-id; medi-103-e39104-s001.xlsx-Supplemental_Data_Set3-DEGs
Genes (218): LOC101929773, ART4, ARPC4-TTLL3, DSC1, BCL6B, FREM1, NPPA, FZD7, PDE5A, EFNB2, NPR3, RNF152, APBB2, ITGA11, ARAF, MGST1, CSRNP1, RGS5, COBL, TRANK1, DHRS7C, TAS2R4, HTR4, ANKRD2, COTL1, HMCN1, TUBB6, OSBPL10, ELMO1, SNX33, P2RY14, DUSP5, PHTF2, SLA, FZD4, SLC6A1, FAM13C, CFAP61, MAPK10, SULT1C4, TUBA4A, CTSC, RASL11B, FOSL2, TNIK, ECM2, SLCO4A1, FNDC1, AFF3, KCNN3, NEB, POLD2, SORBS1, FAXDC2, TM7SF2, MYO10, LMO3, PTP4A2, TUBB, KRT8, SMAD9, CCDC3, C1QTNF7, PRDM1, TUBA3D, DHCR24, JAGN1, LBH, LILRA5, FRZB, MTURN, FMOD, ITGA8, FCN3, TIMP2, TANGO2, AMOT, PREX2, XAF1, LDB2, CC2D2A, SFRP4, MUC3A, RTL9, FASN, RNASE2, CR1, PLAGL1, AIF1, TLR2, HEY1, RCAN1, EMC6, PDE4D, S100A8, SVEP1, DEPTOR, SH3TC2, TP53INP1, TUBG1, CD163, TCF4, SLC16A4, GABPB2, SLC44A5, CCNG2, ANTXR1, SEMA6A, TUBB4B, MUC3B, RAB15, GNG11, FBLN5, ZNF704, MYH10, MME, CDKN1A, POGZ, PRELP, KCNJ3, CDH6, DCLK2, BMP6, TIE1, ZNF827, SLC35E2B, CAV2, TUBA1B, JCAD, PCSK5, CRISPLD1, THSD7A, SETBP1, SLC7A2, SSR3, IGSF10, UGT2B4, PFKFB2, CENPC, KCTD7, BTN3A1, RDH10, HSPB1, HSPA2, EIF3I, SLC40A1, CNN1, CPE, ANKRD6, METTL22, DNALI1, SPOCK1, PCDH12, MECOM, TTLL3, TUBA3E, YPEL1, SLIT3, PLCE1, S100A9, RIMKLB, KAT2A, LTBP1, KMT2A, HEG1, ANO1, ACTA2, RBM43, PANX1, EFHC1, PLXNA4, DNAJB5, PCDH7, R3HDM2, PXYLP1, IL6, AOC3, RESF1, ENPP2, DLK1, KCNIP2, GFPT2, JPH1, P2RY13, SASH1, SESN3, COL14A1, ZBTB20, PHC1, FPR1, PDPN, ARHGAP1, SRPX, C1QTNF9B, ABRA, AP3M2, HCK, GZMK, COLGALT2, MEDAG, PAMR1, GLUL, SGIP1, TMEM140, NRG1, FADS1, LPAR4, FGF18, PNISR, SMOC2, MCAM, STRAP, MEOX2, UGP2, TFRC, HAS2, ABHD4, CABLES1

Column: medi-103-e39104-s001.xlsx-Supplemental_Data_Set3-GeneCard
Genes (406): MT-ND5, JAK2, SERPINC1, PTCH1, PLA2G7, GNAS, TG, IL6, F3, PTPN11, TERT, TH, NOTCH2, MTOR, SDHB, CRP, CFAP418, ANXA5, ALMS1, SIRT1, HIF1A, MMP2, FGFR1, GPT, CAT, HSPD1, IL1R1, NR3C1, RETN, CASP3, APOA1, MAPK1, REN, CCR5, EPO, STAT1, BBS5, CPT1A, MAPK14, AGPAT2, AQP2, JUN, SHH, AR, CYP2C19, BMP6, EP300, PTEN, PRKCA, SOD2, PAX6, UCP2, G6PD, ISL1, KCNJ11, IGFBP3, CALCA, TLR2, PRKACA, NOS1, SERPINE1, MT-CYB, GJA1, NR1H4, CST3, PDE5A, IL2, BBS2, TFR2, PRL, CCL2, ADM, CYP19A1, RRAD, CYBA, PF4, ATM, F2, MFN2, MKKS, IFNG, ANGPT2, GSR, NFKB1, IGF1, MMP3, CCL5, EDNRA, TFRC, UMOD, APOE, CREBBP, CXCL8, ESR1, VCAM1, IL2RA, BMP2, FTO, PDCD1, SLC2A1, UTS2, OLR1, GCG, MT-CO1, F7, CCL3, PTPN22, APOA2, IGF2R, TIMP1, TGFB2, AVP, NDUFS4, FABP1, HAMP, PNPLA2, IL18, DPP4, SOX2, CDKN1C, WRN, BBS7, CYCS, PTGS2, CYP17A1, FASLG, IFIH1, FXN, DNAH8, MTTP, FAS, KL, IL1RN, PRDM16, FOS, PON1, GNB3, PPARG, MYH9, SDCCAG8, CAV1, NPPA, GHR, CBS, POMC, BBS10, AOC3, SLC9A1, GUSB, MSTN, IL17A, SMAD4, SST, THBD, NOS3, TNF, CCN2, XDH, STAT3, CD79A, F5, MAPK10, ACHE, SELP, F9, VWF, GATA3, ADIPOQ, AFP, LCAT, MT-ND6, MKS1, LPA, HMOX1, APOC3, GATA4, GPX3, GATA6, HSPA4, SELL, BCL2, ANGPT1, EGFR, ALDH2, VDR, SOD3, ACE, AGT, TKT, TF, ALB, ENG, PPARGC1A, TTR, MTHFR, ABCA1, NPPB, HGF, LPL, TRIM32, CTNNB1, WFS1, AVPR2, CASR, PDX1, APOA5, CDKN2B, ABCC8, GGT1, EDN1, CELA2A, SOCS1, LEPR, CD40, IFT172, HNF1B, TNFRSF1B, IFT27, FOXC2, CTLA4, NPHS1, EGF, ZMPSTE24, LZTFL1, GYS1, MLXIPL, TNFRSF1A, FLT1, MB, NOS2, PMM2, MPO, KNG1, AGER, MEN1, C4A, CFTR, GLI2, STX1A, LMNA, GDF15, FABP3, MMP9, ELN, FGF23, ADRB3, SHBG, KDR, PCSK9, ACE2, MBL2, PLAT, IL1A, SREBF1, GH1, CAVIN1, CHGA, BGLAP, MEF2A, ELANE, RBP4, LRP6, SPP1, MT-CO2, PYGM, HBA1, POLG, ADRB1, ICAM1, SLC17A5, PON2, HLA-DQA1, HNF1A, HTR2A, CYP2D6, NFE2L2, IGF1R, PTH, CD36, TNFSF11, ITGAM, TGFB1, SMAD3, FGA, CETP, NCF1, HBB, CEP290, AHI1, APOB, BBS9, MIF, LEP, POLR1C, THBS1, MAP2K1, CD4, B2M, IRS1, HP, SOD1, MAPK8, HRAS, HSPA8, TFAM, MT-CO3, HLA-DQB1, KCNJ5, COMT, C3, CD40LG, AHSG, HMGB1, PARP1, PIK3CG, MMP1, TTC8, CYP3A4, NPY, IL6R, PGF, CLU, CP, PPARA, G6PC3, IL13, IL1B, IFT74, IL4, SERPINA1, TAB2, BCHE, FBN1, HLA-B, LCN2, COG2, ADA, CPT2, MT-ND1, IGF2, CXCL12, HJV, TUG1, GCK, SLC19A2, CEP19, LDLR, LIPC, INSR, SELE, IGFBP1, ADRB2, HDAC9, TLR4, PIK3C2A, BBS4, BDNF, PAPPA, HLA-DRB1, PIK3CA, AGTR2, IL10, MT-ND4, KCNQ1, SLC12A3, SLC5A2, BRAF, HSP90AA1, CYP2C9, HMGCR, INS, AKT1, APLN, CYP27B1, TFAP2B, BMP4, NLRP3, PTPRC, VEGFA, CXCL10, HFE, FLNB, ENPP1, BBS1, FOXP3, TNFRSF11B, AGTR1, CLCNKB, SLC29A3, NAGLU, NR3C2, BSCL2, F8, LGALS3, TP53, CDKN2A, PRKACB, WDPCP, PTX3, DUT, GHRL, IGFBP7, RBPJ, CS, LTA, FGF2

Column: medi-103-e39104-s001.xlsx-Supplemental_Data_Set3-DisgeNET
Genes (112): OPA1, CELSR2, ACE, CST3, IFNG, IL1B, GH1, MAML3, PPARA, ZPR1, RBP4, SIRT1, PTGS2, NFE2L2, CASP3, NR3C2, PIK3CD, SLC30A3, BEST1, PPARG, IGF1, GCKR, PARP1, POMC, BAZ1B, EDN1, LCN2, RAC1, ATP2B1, CCN2, SOD1, GJA1, CAT, NUBPL, INS, EHMT1, SERPINE1, NOX4, PIK3CB, SLC39A8, CHDH, HIF1A, IL10, TCF7L2, GDF15, PTH, CXCL8, IL17A, AGT, CYBB, CRP, HP, TLR4, DPP4, LGALS3, PPARGC1A, MAPK14, ADIPOQ, NOS3, CCL2, HMOX1, ADRB3, POLK, GCG, UCP3, ALDH1A2, FADS2, TNF, GATM, PLCG1, REN, VEGFA, TNFRSF11B, GLP1R, GRHL1, AVP, UCP1, ADRB1, MMP9, SEMA5B, PIK3CG, FTO, ZCCHC8, ZFHX3, NPY, ALB, HMGB1, ACE2, MMP2, IL6, FADS1, PIK3CA, GSK3B, LIPC, ZGLP1, FOS, TP53, LMNA, RETN, IL1A, CERT1, SOD2, SUGP1, SIK3, TGFB1, DSPP, PON1, ITPK1, ARCN1, UCP2, AGTR1, SLC5A2

Column: medi-103-e39104-s001.xlsx-Supplemental_Data_Set3-OMIM
Genes (3): DUT, IL6, HGF

Column: medi-103-e39104-s001.xlsx-Supplemental_Data_Set3-Therapeutic_Target_Database
Genes (7): PPARA, DRD2, ADRB3, SLC5A2, ADORA2B, ADORA1, NR3C2

Column: medi-103-e39104-s001.xlsx-Supplemental_Data_Set3-Target_of_QSDP
Genes (249): CASP3, ACHE, PSMD3, ADH1B, F3, AKT1, LTA4H, RASA1, ITGB3, OPRM1, HTR2A, CCL2, SLC6A2, IRF1, F7, PLAT, HSD3B1, GABRE, CHEK1, STAT1, HERC5, MAPK10, IGF2, GABRA3, PPP3CA, COG5, PDE3A, PRKACA, EDN1, CTRB1, ADCY2, COL3A1, RB1, MMP2, PPOX, ATP5F1B, SELE, DCAF5, DPP4, FASN, GSTM1, MMP9, CHRM1, RXRB, HSD3B2, CDK4, IL10, PTGER3, PPARD, NCF1, IFNG, IL4, NR3C1, F2, NFE2L2, DUOX2, TOP2A, BCL2, ADRB1, MT-ND6, AKR1B1, ELK1, GABRA1, CCND1, CXCL10, HIF1A, PCNA, THBD, CHRM5, CASP9, GSK3B, RAF1, RXRA, MCL1, CHRM2, RELA, CYP3A4, ESR2, SULT1E1, NQO1, MAP2K4, E2F2, IL6, STAT3, RASSF1, SERPINE1, PIK3CG, CALM1, PTGS1, IL1A, CDK2, ERBB2, XIAP, HSPB1, CHUK, CTSD, MAPK14, PRSS1, GJA1, ADRA1A, HTR1B, GSTM2, GSTP1, FOS, ADRB2, ACP3, TOP1, CXCL8, PKIA, HAS2, ADRA2A, CCNA2, ESR1, NR1I3, COL1A1, KDR, PIM1, CASP8, PRKCA, CHRNA2, TNF, IL2, SLC2A4, AKR1C3, NKX3-1, ADH1C, DRD1, ADRA1B, GABRA6, ECE1, CYP1A1, VEGFA, CHEK2, MMP1, EDNRA, SPP1, APP, AHR, NOS2, EGF, CYP1A2, CXCL11, ERBB3, GABRA5, CDKN2A, PGR, SLPI, EGFR, CASP1, INSR, IKBKB, PTEN, SIRT1, MAPK1, PLAU, PYGM, ACACA, CXCL2, OLR1, PRKCB, RUNX2, CAV1, IGFBP3, HK2, PTGS2, MPO, ABCG2, PTGES, HSF1, RUNX1T1, TP53, CHRM4, GABRG3, ADRA2C, SCN5A, TGFB1, MAP2, BAX, SOD1, IL1B, PPARG, VCAM1, CD40LG, HSP90AA1, NCOA2, DRD2, CHRNA7, CYP1B1, XDH, ALOX5, DIO1, OPRD1, KCNMA1, HTR1A, PTPN1, CDKN1A, MAOA, CRP, HSPA5, AR, MMP3, MGAM, ODC1, PPARA, SLC6A4, HMOX1, CCNB1, CHRM3, EIF6, CASP7, LYZ, POR, MYC, CA2, JUN, ICAM1, BIRC5, RNPEP, NR1I2, HTR3A, CALCR, NR3C2, F10, NUF2, TYR, ADCYAP1, MDM2, NCOA1, BCL2L1, HSPH1, NPM1, GRIA2, E2F1, PCOLCE, MAOB, ADRA2B, NOS3, PARP4, KCNH2, HTR2C, SLC6A3, GABRA2, CLDN4, ADRA1D, MAPK8, PARP1, PON1, NFKBIA, MET

Column: medi-103-e39104-s001.xlsx-Supplemental_Data_Set3-Potential_Therapeutic_Targets_of_QSDP
Genes (90): VEGFA, F7, CD40LG, DPP4, ESR1, NCF1, EGFR, HTR2A, HSPB1, CDKN1A, PLAT, SELE, IL1B, CRP, EGF, IGF2, MAPK8, IFNG, NOS3, MAPK14, MMP2, F2, SERPINE1, NR3C2, HSP90AA1, TNF, SPP1, ADRB2, PPARA, KDR, CXCL8, ADRB1, IL2, NOS2, MT-ND6, STAT3, IL1A, GJA1, MPO, FOS, MMP3, AR, CYP3A4, TP53, PPARG, PRKACA, CASP3, VCAM1, NFE2L2, BCL2, EDN1, TGFB1, F3, ACHE, PYGM, HAS2, FASN, SOD1, NR3C1, MMP1, PIK3CG, PRKCA, HMOX1, CDKN2A, HIF1A, OLR1, AKT1, IL10, XDH, JUN, THBD, ICAM1, PARP1, IGFBP3, STAT1, PTGS2, IL4, SIRT1, INSR, MAPK1, MAPK10, MMP9, CCL2, PTEN, EDNRA, CAV1, IL6, GSK3B, PON1, CXCL10
